Paper: PMC3132824
Gene lists read by software from the paper's tables and supplementary files (Rummagene). Names were converted to human gene symbols, whatever the organism studied; row order is not kept.

Column: v1.xml-Table_2-Antigen
Genes (5): CD33, ERBB2, FOLH1, NCAM1, TNFRSF8
